Source: Rummagene, which extracts columns of genes from supplementary tables. Genes are given as human symbols even where the study used another organism, and not in the table's order.

Genes (7): IGF1R, SRD5A2, BTD, CYP19A1, ACE, SRD5A1, PTGES2
Column: medicina-59-01654.nxml--GENA
Caption: significant from one population to the other. The non-statistically significant SNPs are shown in **Table 6**  Genes and SNPs with non-significant differences in Brazil and RomaniaCYP19A1SRD5A1SRD5A2GPR44-1PTGFR-1PTGFR-2PTGFR-3PTGES2BTDACEIGF1R

Paper: PMC10537507
